Paper: PMC4199086
Gene lists read by software from the paper's tables and supplementary files (Rummagene). Names were converted to human gene symbols, whatever the organism studied; row order is not kept.

Column: v1.xml-Table_2-Gene_Symbol
Genes (46): AHNAK AIM2 C1orf50 C20orf204 CA14 CALN1 CCDC57 CHAC1 DKKL1 DLL1 DRC10 DRICH1 DTNBP1 ELF2 EPSTI1 F2R GALNT3 GSTM1 GSTM2 HELZ2 IGSF9 ING1 ITGAV LRTM2 M1AP MAGEA1 NDRG4 NUDT12 OSGIN1 PAPLN PDLIM2 PINK1 PNCK PPP2R5E RACGAP1 RPL10A SCO2 SPAG8 SRMS TBC1D4 TRIM16 UCP3 UROC1 ZNF428 ZNF512B ZNG1A

Column: v1.xml-Table_3-Gene_Symbol
Genes (49): ABLIM2 ANKRD55 ATL3 C1orf50 CALN1 CCDC137 CCDC57 CCDC87 CFAP410 CLDN7 DLL1 DRC10 DTNBP1 EIF4B ELF2 FHIT FOSB GALNT3 GLI4 GNG4 GPHRA GSTM1 GSTM2 HABP2 ING1 NBPF3 NUDT12 OLFML2A PLXNA4 POLR2J3 PSPH QRICH2 RAPGEF1 RBMXL2 RP9 RPL10A SAA4 SLC17A9 SLC44A4 SPAG8 SRD5A3 TBC1D4 TBCD THBS2 UROC1 ZDBF2 ZNF512B ZNF653 ZNF74

Column: v1.xml-Table_4-Gene
Genes (9): CUL2 DYNC1LI1 GSTM1 GSTM2 HUWE1 LARP7 PNPLA8 RBM5 TRAPPC8

Column: v1.xml-Table_5-Gene_Symbol
Genes (62): ACSL1 ADCY4 AP3B1 ATG7 ATP2B1 CAND1 CAPRIN2 CD53 CDK17 CSNK2B CUL2 DDX17 DENND6A DYNC1LI1 EIF4G2 FBXL13 GOLGA4 GPR107 GSTM1 GSTM5 HUWE1 HYCC2 KCTD18 KLHL36 KPNA3 KREMEN1 LARP7 LRRK2 MGAM MLKL MPHOSPH8 NUTF2 OASL PABPC3 PARP12 PCNX1 PI4K2A PKP3 PLGRKT PNPLA8 POPDC2 PSMC3IP PTCD3 RABL2B RBM5 RCBTB1 RELCH RNF213 RNFT1 RRP7A RTF1 SAE1 SERPINA1 SMAP2 SMG1 TMPRSS2 TRAPPC8 TRIP12 TTC39B UBC USP34 ZNF395

Column: v1.xml-Table_7-Gene_Symbol
Genes (55): ABRAXAS2 ACAP2 ACSL1 ADAM10 AKAP9 APC2 AQR BLTP1 CAND1 CAPRIN2 CDK17 CSNK2B CUL2 DDX17 DENND2D DIDO1 DOCK11 DYNC1LI1 EIF4G2 GMPS GOLGA4 GPR107 GPR155 GSTM1 GSTM5 HUWE1 LARP7 LRPPRC MDM2 MGAM MPHOSPH8 NEK9 NUP88 PARP8 PNPLA8 PTCD3 RAET1E RBM5 RELCH RNF213 RRP7A SMAP2 SMG1 SYK TMEM131 TRAPPC8 TRIP12 TTC17 TTC39B UGGT1 USP34 XRN2 YTHDC2 ZC3H11A ZNF395
